Source: Rummagene, which extracts columns of genes from supplementary tables. Genes are given as human symbols even where the study used another organism, and not in the table's order.

Genes (8): F7, CD1C, F5, CD1A, CD1D, F3, F2, ATP5PF
Column: rsos201147supp1.docx-0-Primer_sequences
Caption: Table S1;Fig. S1;Fig. S2

Paper: PMC7657909
